Paper: PMC2752188
Source: Rummagene, which extracts columns of genes from supplementary tables. Genes are given as human symbols even where the study used another organism, and not in the table's order.

Column: pone.0007339.s002.xls-Sheet1-Unnamed_1
Caption: with at least 2 out of 4 duplexes scoring per pool (Figure 5A, see **Table S1**)  List of genes with at least one out of four oligos confirmed in the same assay as used for the primary screen.(0.06 MB XLS)  Click here for additional data file
Genes (84): GSTO1 FILIP1 CHCHD5 REN CCT4 TSPYL1 SLC13A3 WBP2 KRT40 TFF1 IRF2BP1 CNTRL SPRN STAR PSMD6 OGDH RUBCN SIRPA CEP192 SPATA7 SZT2 ACR OR10AG1 CPEB4 BICRA RBM8A DTX4 CCDC8 TEX28 MRFAP1L1 SEC24D H3C4 MRPS28 EPHX3 WRAP73 TMEM200A SF3B1 SLC25A27 TSPAN9 TOP2A GJC1 ACAA1 CCPG1 ATP5PB INTS15 ANKRD30A DMGDH UXT SGO1 ACSS2 ZNF440 SLC36A4 MCM3 TMC1 PITPNM1 MPP7 DDX20 OPN1SW RPS18 PPP1R12A EMC7 SSX7 ALKBH2 FBXL12 COXFA4L3 KCNIP2 ZNF300 SF3B5 GLYAT BRMS1 HOOK1 XAGE5 MORF4L1 UBE2L3 RLN2 PPP1R14D SAMM50 ASCL1 UBE2W CYP2S1 NNMT ZNF454 EPM2AIP1 LCE1B

Column: pone.0007339.s002.xls-Sheet1-Unnamed_5
Genes (159): PKIG FBN3 SEL1L ITM2A SPATA6 FOXP3 RPL8 VCAN DHX8 MDFI POU3F3 CYP2A7 UGDH GZMH TLR5 HAPLN1 EFTUD2 KRTAP12-4 FCRLA SH3KBP1 ZHX1 FNBP1L MS4A1 CDH19 MED12L PHF11 GUCA2A RIOX2 DDB1 MOB1B PRPH CGGBP1 ABCC10 HYAL4 PTPN2 EYA4 KATNB1 EXTL3 SACM1L NXPH3 B4GALNT1 AIM2 ATF7 ZNF16 CGREF1 CYP2A6 PPP2R5D TDRD3 PIK3CG MMP24 AGAP3 LUC7L3 NUBP1 RNF152 NOL8 HSD17B11 MTHFD2 THY1 TTK COQ7 NOXA1 TTC4 KIFC1 ATP6V1D PRIM2 KLRK1 CCNE1 CPB1 CAPN3 PRPH2 LAMA3 AGPAT3 MAG SLC30A9 F13B ITIH6 TPO FRAS1 PCSK6 CBX1 IFT172 DBT WDR70 CCN4 KRT33A ABTB2 FOXM1 ITGAL KMT5A ABT1 FCRL2 CCNF VPS4A ASGR2 SF3B3 SS18L2 NPC2 XRCC4 TJP3 CD52 OPA3 UBE2B GPATCH8 SNU13 RGS20 POC1B CREB3L2 RPL27 CAPN5 ADH7 FGFR2 DONSON ULBP1 RHBG PSG6 THBS2 SPHK1 PAFAH1B1 EIF2B5 DHX30 NLRP6 RRM2 NFKBIA TOMM34 RPS25 HLA-DMB MYCBPAP MAD2L1 CAMKK2 SERPINA10 KNTC1 SLC37A4 SSTR4 GP1BA TRIM28 PDCD1LG2 ZNF160 U2AF1 DYNC1LI2 RAB33A ZBTB11 RPL31 OTOG GCA PMAIP1 MAPK14 DEPDC5 TATDN1 MRPS33 UNC13D SLC35A3 SERPINB5 SLC17A1 BUB1B BUB3 SLC2A2 PAQR9 CELF1 OSTF1
